Source: Rummagene, which extracts columns of genes from supplementary tables. Genes are given as human symbols even where the study used another organism, and not in the table's order.

Genes (8): C2 MT-ATP8 MT-ND2 MT-ND4 MT-ND4L MT-ND5 MT-ND6 NR4A2
Column: 13045_2023_1418_MOESM2_ESM.docx-2-Gene
Caption: before allo-HCT from 494 patients with MDS and analyzed their mitochondrial genomes (Additional file **2**)  Additional file 2. Supplementary Tables

Paper: PMC9999628
